Paper: PMC2926245
Source: Rummagene, which extracts columns of genes from supplementary tables. Genes are given as human symbols even where the study used another organism, and not in the table's order.

Column: v1.xml-Table_1-Human_genes
Genes (10): PRKN, HTRA2, SOD1, PINK1, ATP13A2, LRRK2, PARK7, SNCA, GIGYF2, UCHL1
